Paper: PMC3969565
Source: Rummagene, which extracts columns of genes from supplementary tables. Genes are given as human symbols even where the study used another organism, and not in the table's order.

Column: supp_msu046_Supplementary_table4.xlsx-Table_5-Unnamed_0
Caption: Supplementary Data
Genes (44): PRKDC, UBE2T, RAD51, BRCA2, BRCA1, SMC5, CDC25C, MAPK3, CDC25A, XPA, HNRNPK, XRCC6, XRCC1, TIPIN, UIMC1, EXO1, HERC2, PALB2, MDM2, RAD17, SMC1A, TRIP12, ATM, NBN, CLSPN, MSH2, CHEK1, MDM4, TRIM28, RNF8, XRCC5, WEE1, RAD50, FANCD2, CHEK2, MSH3, H2AX, RAD9A, SMC6, KAT8, CDT1, MSH6, NR4A2, XRCC4

Column: supp_msu046_Supplementary_table3.xlsx-Sheet1-Unnamed_0
Caption: Supplementary Data
Genes (160): RNF8, PLK1, PIAS4, MSH2, UNG, ERCC6, RAD1, TOP3A, TIMELESS, RNF4, ATM, PARP1, DCLRE1A, RAD51, BARD1, SSRP1, RAD50, PARP2, MDM4, PCNA, TIPIN, TAOK1, FEN1, RMI1, TTK, BLM, NBN, SIRT1, NSMCE2, KAT5, SMC1A, UBE2K, UBE2V2, CUL1, SSB, YWHAE, RAD23B, UBE2D2, CRY1, MSH6, PIAS1, SMC5, CHEK1, RPA3, ERCC4, XPA, BRCA1, BABAM2, WEE1, SMC6, RAD18, CRY2, SKP1, MDC1, TP53BP1, CHEK2, HNRNPK, MBD4, MND1, TRIP12, UIMC1, CDC25A, DCLRE1B, RBBP8, RPA1, ATRIP, MLH1, BRCC3, HERC2, SLX4, PPP4R2, CUL4A, CDT1, NR4A2, RFC1, ATR, DDB1, ERCC8, CLSPN, DET1, ERCC5, SMARCAL1, UBR5, DNA2, PPP4R3A, SPO11, TERF2, H2AX, BRCA2, PARP3, MSH3, FANCD2, SLX1A, CHTF8, XRCC5, ERCC3, CDC25C, RFC5, PNKP, PAXIP1, GTF2H1, UBE2N, APEX2, RFC4, DCLRE1C, ATRX, RAD17, XRCC3, XPC, XRCC6, DMC1, TDP1, RFX1, RBX1, ERCC2, TGFBI, XRCC4, RNF168, RAD52, RPA2, RFC2, RFC3, MRE11, MDM2, LONP1, RAD54L, MRC1, EME1, XRCC2, PRKDC, HUS1, PMS2, MUS81, SHPRH, ALKBH1, ABRAXAS1, GTF2H2, MAPK3, TDP2, PALB2, UBE2T, BTRC, BABAM1, DDB2, SOX4, DTL, HMGB1, EXO1, RAD9A, CLPX, TRIM28, MMS19, KAT8, NHEJ1, SSBP1, MTA2, DSCC1, FANCM, XRCC1, ERCC1

Column: supp_msu046_Supplementary_table1.txt--GeneName
Caption: Supplementary Data
Genes (162): RNF4, SHPRH, NR4A2, MND1, SSRP1, MLH1, TAOK1, MRC1, ATR, EME1, HUS1, DDB1, TOP3A, ATRIP, KAT5, ERCC3, PARP2, DCLRE1A, UNG, CRY1, SKP1, CDC25A, PRKDC, UBE2K, RAD9A, CUL4A, CUL1, TOPBP1, HMGB1, WEE1, PCNA, TDP1, DDB2, RPA1, RAD1, RAD50, H2AX, TDP2, BRCC3, PARP3, DMC1, CHEK1, SOX4, CHTF8, MDC1, DSCC1, XRCC6, RAD52, FANCD2, CDC5L, TGFBI, RFC3, FBXO31, PLK1, TRIM28, TP53BP1, KAT8, EXO1, XRCC3, CDT1, BRCA1, UIMC1, SYN2, SIRT1, SMC5, MAG, XPC, ERCC6, PIAS4, PAXIP1, PPP4R3B, UBE2N, RAD23A, MUTYH, SMC1A, TIMELESS, CDC25C, RBBP8, DET1, ATRX, RMI1, LIG1, UBR5, DTL, SLX4, POLA1, RNF8, DCLRE1B, MAPKAPK2, FANCM, NHEJ1, RAD23B, PALB2, RPA2, BABAM2, MMS19, PMS1, RFC1, ABRAXAS1, DCLRE1C, MAP2K1, BRCA2, RAD17, HERC2, UBE2V2, NBN, PARP1, PIAS1, TIPIN, FEN1, RNF168, RFX1, MSH3, MSH6, MSH2, SLX1A, MTA2, DNA2, XRCC4, TERF2, LIG4, MUS81, CHEK2, TTK, CLSPN, UBE2T, XRCC2, MDM2, BARD1, XRCC1, NEIL1, TRIP12, USP11, UBE2D2, NSMCE2, CRY2, RPA3, HNRNPK, RAD18, RFC2, PMS2, RFC5, YWHAE, MAPK3, RAD51, ERCC5, RBX1, ERCC2, RFC4, XRCC5, BLM, SMARCAL1, MRE11, ERCC4, SMC6, XPA, BABAM1, ERCC8, MDM4, ERCC1, BTRC, ATM

Column: supp_msu046_Supplementary_table1.txt--Synonym
Caption: Supplementary Data
Genes (75): EME1, RBX1, XRCC5, PARP2, PIAS4, TIPIN, ERCC1, SKP1, USP11, PARP1, RAD18, MSH3, BRCC3, MTA2, KAT8, PLK1, XRCC4, ATR, CDT1, NBN, PMS2, BRCA1, MUS81, HNRNPK, HUS1, BABAM1, MSH2, SOX4, UBR5, NSMCE2, DDB1, WEE1, CLSPN, XPC, KAT5, TAOK1, RBBP8, BARD1, PALB2, MRE11, HERC2, UBE2T, ATM, UIMC1, XRCC6, XPA, RAD9A, RAD51, RAD17, CHEK2, CHEK1, TERF2, RNF8, CUL1, RAD1, SMC6, SLX4, SMC5, TRIM49, MLH1, H2AX, FANCM, PIAS1, BLM, XRCC1, SMC1A, NR4A2, NHEJ1, TOP3A, RAD50, ATRIP, BRCA2, EXO1, MSH6, PCNA

Column: supp_msu046_Supplementary_table1.txt--EnsemblID
Caption: Supplementary Data
Genes (111): RAD9A, PCNA, WEE1, DCLRE1C, MUS81, KAT8, TRIM28, TDP2, RMI1, ERCC3, UBE2N, MTA2, BLM, UBR5, RAD23B, RPA2, MRE11, XRCC1, TIMELESS, MDM2, H2AX, SMC6, TIPIN, CHEK2, BRCA2, PLK1, RPA3, BABAM2, UBE2T, RBBP8, CDC25C, PALB2, DTL, RAD1, ATR, PMS2, TAOK1, SMC5, ABRAXAS1, RNF168, CUL4A, LIG4, RAD50, YWHAE, SOX4, KAT5, SKP1, PIAS1, NSMCE2, XPC, HUS1, CLSPN, TOPBP1, FBXO31, MLH1, HNRNPK, PIAS4, CDT1, ERCC5, ERCC8, RAD18, XRCC4, NHEJ1, SLX4, NBN, ERCC4, PARP1, ATM, MDM4, EME1, PARP2, TOP3A, TDP1, SIRT1, ERCC1, CUL1, XRCC6, FANCD2, ERCC2, PRKDC, RPA1, EXO1, MSH3, NR4A2, TERF2, ERCC6, CHEK1, MAPK3, DCLRE1B, UIMC1, RAD51, RNF8, FANCM, DNA2, XRCC5, DDB1, BRCA1, ATRIP, BARD1, BABAM1, TRIP12, TP53BP1, USP11, CDC25A, MSH2, XPA, BTRC, RBX1, MSH6, SMARCAL1, PAXIP1

Column: msu046.pdf-2-FANCM
Genes (25): H2AX, ERCC1, TOP3A, RAD23B, RPA1, ERCC4, MSH3, EXO1, YWHAE, MRE11, MUS81, UBE2N, ERCC3, ERCC2, SKP1, RPA3, PMS2, MSH2, PCNA, SMC1A, CUL1, MSH6, RBX1, XPC, USP11

Column: msu046.pdf-29-Table_2_Age
Genes (23): MAPK3, FANCL, CHEK2, HNRNPK, MSH6, ATM, MSH3, DCLRE1B, MDM4, NBN, BRCA2, H2AX, EXO1, CDT1, MDM2, KAT8, BRCA1, HERC2, ABRAXAS1, CHEK1, MSH2, FANCD2, CLSPN

Column: msu046.pdf-29-Associated_with
Genes (17): PIAS1, PLK1, UBE2N, RBX1, RNF168, ATM, KAT8, ATR, KAT5, CUL1, CHEK1, CHEK2, MDM2, RNF8, PRKDC, UBE2T, MAPKAPK2

Column: msu046.pdf-30-Table_2
Genes (26): XRCC5, RNF168, XRCC4, RPA2, RPA1, TRIP12, RAD51, XRCC6, SMC5, TIPIN, SMC6, RAD50, RAD9A, PRKDC, XRCC1, TRIM28, PALB2, XPA, RAD17, NR4A2, WEE1, RNF8, RBBP8, UBE2T, UIMC1, SMC1A

Column: msu046.pdf-30-Unnamed_3
Genes (16): CHEK1, PIAS1, UBE2T, PLK1, CHEK2, TRIM28, UBR5, CUL1, BRCA1, SIRT1, ATM, RBX1, ATR, PIAS4, NSMCE2, PRKDC
